Paper: PMC9845129
Gene lists read by software from the paper's tables and supplementary files (Rummagene). Names were converted to human gene symbols, whatever the organism studied; row order is not kept.

Column: main.nxml--Full_factorial_design
Caption: TPP and Tween® 80 as well as their actual significance on the selected responses. **Table 1**  Full factorial design run matrix and the obtained responses: TPP and Tween are the studied factors, while the PS, the %EE, and the %Release are the responsesFormulaTPPF1F2F3F4F5F6F7F8F9
Genes (7): ATP5PF F2 F3 F5 F7 F8 F9
